Paper: PMC6717360
Gene lists read by software from the paper's tables and supplementary files (Rummagene). Names were converted to human gene symbols, whatever the organism studied; row order is not kept.

Column: 13287_2019_Article_1389.nxml--Protein
Caption: in our study, a section of common significant associated differentially expressed proteins (FC > **1**)  The significant associated differentially expressed proteins in the MS+ADSC group (FC > 1.5, p < .05)Activin ACXCL16EGFENA-78G-CSFI-309IL-6IP-10LeptinLIFMCP-2MCP-3PIGFRANTESTGFb3Tie-2uPARVEGF R2VEGF R3
Genes (11): CCL1 CCL5 CCL7 CCL8 CXCL10 CXCL16 CXCL5 EGF IL6 LIF PIGF
